Gene lists read by software from the paper's tables and supplementary files (Rummagene). Names were converted to human gene symbols, whatever the organism studied; row order is not kept.

Genes (35): IFT38, CYFIP2, GIMAP8, GPBP1L1, PXMP2, NUMA1, SPG11, DDX52, SMCHD1, GORAB, TCERG1, HIVEP1, ZNF480, CHD6, NFATC3, RAPGEF6, IGH, XAF1, UBE2D1, AKAP10, ASPH, PACS1, CYLD, CNNM2, ZNF248, USP15, CDC73, CAPN15, ANKRD11, SUPT5H, ARHGAP35, SMARCD2, KDM2A, CBL, MAN1A2
Column: JEM_20231511_TableS4.docx-0-Gene2

Genes (8): ZNF850, IFT38, ZNF248, TCERG1, NFATC3, XAF1, KDM2A, SUPT5H
Column: JEM_20231511_TableS5.docx-0-Gene2

Genes (9): CDK6, XAF1, TCERG1, ZNF248, ZNF850, NFATC3, IFT38, SUPT5H, KDM2A
Column: JEM_20231511_TableS6.docx-0-Gene

Paper: PMC10818065
